Gene lists read by software from the paper's tables and supplementary files (Rummagene). Names were converted to human gene symbols, whatever the organism studied; row order is not kept.

Genes (10): CFLAR, FADD, TNF, TNFRSF10A, TNFRSF10B, TNFRSF10C, TNFRSF10D, TNFRSF11B, TNFRSF1A, TNFSF10
Column: mmc11.docx-1-ID
Caption: Supplementary data 11

Genes (11): CFLAR, FADD, FAS, FASLG, TNF, TNFRSF10B, TNFRSF10C, TNFRSF10D, TNFRSF11B, TNFRSF1A, TNFSF10
Column: mmc11.docx-1-Gene
Caption: Supplementary data 11

Genes (11): CASP1, CASP10, CASP14, CASP2, CASP3, CASP4, CASP5, CASP6, CASP7, CASP8, CASP9
Column: mmc11.docx-2-ID; mmc11.docx-2-Gene
Caption: Supplementary data 11

Genes (16): BAD, BAK1, BAX, BBC3, BCL2L11, BCL2L12, BCL2L13, BCL2L14, BID, BIK, BMF, BNIP3, BNIP3L, BOK, HRK, PMAIP1
Column: mmc11.docx-3-ID; mmc11.docx-3-Gene
Caption: Supplementary data 11

Genes (6): BCL2, BCL2A1, BCL2L1, BCL2L10, BCL2L2, MCL1
Column: mmc11.docx-4-ID; mmc11.docx-4-Gene
Caption: Supplementary data 11

Genes (6): CYBB, MAOA, NOX1, NOX3, NOX4, XDH
Column: mmc11.docx-5-ID
Caption: Supplementary data 11

Genes (7): CYBB, MAOA, NOX1, NOX3, NOX4, NOX5, XDH
Column: mmc11.docx-5-Gene
Caption: Supplementary data 11

Genes (13): CAT, GPX1, GPX3, GSR, NFE2L2, PRDX1, PRRX1, SOD1, SOD3, TXN, TXN2, TXNRD1, TXNRD2
Column: mmc11.docx-6-ID
Caption: Supplementary data 11

Genes (14): CAT, GPX1, GPX3, GSR, NFE2L2, PRDX1, PRRX1, SOD1, SOD2, SOD3, TXN, TXN2, TXNRD1, TXNRD2
Column: mmc11.docx-6-Gene
Caption: Supplementary data 11

Genes (8): AKT1, ERBB2, INPP4B, MAP3K1, PDK1, PIK3CA, PIK3R1, PTEN
Column: mmc11.docx-7-Gene
Caption: Supplementary data 11

Paper: PMC8347676
